Paper: PMC13762750
Source: Rummagene, which extracts columns of genes from supplementary tables. Genes are given as human symbols even where the study used another organism, and not in the table's order.

Column: v1.xml-Table_1-Symbol_Gene
Genes (49): WDR20, QKI, INO80, RASSF8, CBLB, LMTK2, EYA3, TGFA, LEPROTL1, KAT7, BMP3, CUL5, DOCK6, FBN1, ARRDC3, CLCN6, GTF2H1, WDR47, FMR1, CS, CCT6A, ELAVL4, RPS6KA5, CAND1, FXR1, XPO4, NPTN, LBR, ERBB3, LYSMD2, OSBPL11, CNTN4, ATP6AP2, B4GALT5, ESR1, MAP3K9, CDKN1B, AGO4, TMEM170A, SRSF11, MMP15, USP48, TEK, B4GALT6, LRP2, MITF, PRNP, ITSN2, DCP2
